Paper: PMC8244145
Source: Rummagene, which extracts columns of genes from supplementary tables. Genes are given as human symbols even where the study used another organism, and not in the table's order.

Column: 13072_2021_404_MOESM7_ESM.xlsx-Sheet1-gene; 13072_2021_404_MOESM6_ESM.xlsx-nSigLociPerGene-Gene; 13072_2021_404_MOESM5_ESM.xlsx-DNAme_allChr_Significant-gene
Caption: status calls, we found 38 loci were also significant DNAmeQTLs (Fig. 6j-k, Additional file **7**)  Additional file7: Table S18. DNAmeQTL analysis for the loci significantly associated with DNAme-based XCI status calls. See additional files. These loci were independently tested as DNAmeQTLs in females and males, with some columns color coded based on sex (pink female, light blue male). There are also columns with the median and mean DNAme value at the gene’s island for samples with the reference or alternate allele at that loci; these columns are color coded based on whether the allele is in the range to escape from XCI (DNAme<0.01, blue) or in the range to be subject to XCI (DNAme>0.15, orange). There are mean and median columns for both males and females, but only the female columns are color coded based on XCI status. There are boxes around the genes with female median values with one allele in the range to escape XCI and the other allele in the range to be subject to XCI
Genes (64): ABCB7, ADGRG2, AP1S2, ARHGAP4, ARSD, ATG4A, ATP6AP2, BEX2, CDKL5, CHM, COL4A5, COL4A6, CSTF2, DDX3X, DIAPH2, EIF1AX, EIF2S3, GK, GLA, GPKOW, GRIPAP1, GRPR, HDAC8, HNRNPH2, HSD17B10, IL1RAPL2, INTS6L, IRS4, LDOC1, MAGT1, MBNL3, MORF4L2, MTMR8, NAA10, NLGN4X, NXT2, OCRL, PIGA, PLXNB3, PNCK, PNPLA4, PRKX, PRRG1, PSMD10, RAB9B, RADX, RIBC1, RPS4X, RTL5, SHROOM4, SLC16A2, SLC25A53, SMIM10, SYAP1, TBC1D8B, TCEAL8, TCEAL9, TMEM164, TMSB4X, TSPAN6, TXLNG, USP11, USP9X, ZNF81

Column: 13072_2021_404_MOESM5_ESM.xlsx-XiXa_allChr_top100-gene
Caption: found 610 significant combinations of gene and genetic locus across all chromosomes (Additional file **5**)  Additional file5: Table S16. Top 100 results from an analysis associating XCI status with genotype. See additional files. There are separate sheets for association with Xi/Xa and 450k based XCI status calls, and for comparing to all chromosomes, and just chromosome X. The adjusted p-value is calculated using the Benjamini-Hochberg method. For the sheet associating DNAme based XCI status calls with loci on all chromosomes, we included all 610 significant loci instead of the top 100. I have also included the amount of samples with each XCI status (E for escapes XCI, S for subject to XCI) and each genotype (ref for reference allele, het for heterozygous, alt for alternate allele) (columns E-J). Columns M-N are the ratio of reference to alternate alleles at samples escaping or subject to XCI, with O being the ratio of these two columns and P being the reciprocal of O if it is less than 1, to make comparison easier. This enrichment column (col P) shows enrichment of reference allele at samples with one XCI status over the other. For the DNAme allChr sheet we have also included a column showing the attributable risk per allele
Genes (12): ATRX, EFNB1, HCFC1, IL13RA1, OGT, PIN4, PIR, SHROOM2, SRPX, TBL1X, TFE3, TSPAN7

Column: 13072_2021_404_MOESM5_ESM.xlsx-XiXa_chrX_top100-gene
Genes (12): ATRX, EFNB1, HCFC1, IL13RA1, PIN4, PIR, SHROOM2, SRPX, TBL1X, TFE3, TSPAN7, WWC3

Column: 13072_2021_404_MOESM5_ESM.xlsx-DNAme_chrX_top100-gene
Genes (45): ADGRG2, ARMCX4, ARX, ATG4A, BEX2, CDKL5, CHM, COL4A5, COL4A6, DDX3X, EIF1AX, FRMPD4, GK, GLA, GPKOW, GRIPAP1, HDAC8, IL1RAPL2, IRS4, LDOC1, MAGT1, MBNL3, MORF4L2, MTMR8, NAA10, NLGN4X, PLXNB3, PNCK, PRKX, PSMD10, RAB9B, RADX, RIBC1, SHROOM4, SLC16A2, SLC25A53, SMC1A, SMIM10, SYAP1, TBC1D8B, TCEAL8, TCEAL9, TXLNG, USP11, ZNF81

Column: 13072_2021_404_MOESM4_ESM.xlsx-allMethods-gene; 13072_2021_404_MOESM4_ESM.xlsx-DNAme-gene; 13072_2021_404_MOESM4_ESM.xlsx-DNAme_variable_escape-gene; 13072_2021_404_MOESM4_ESM.xlsx-epigeneticPredictorCEMT-gene; 13072_2021_404_MOESM4_ESM.xlsx-epigeneticPredictorCREST-gene
Caption: two samples with each XCI status to be called variable (Fig. 2a, Additional file **4**)  Additional file4: Table S4. All XCI status calls made here. See additional files. The first sheet contains a single XCI status call per gene per method. Published calls are from Balaton, et al. 2015. Other sheets contain all calls per sample for each method. Each row is one entry into the model, so Xi/Xa is per gene and the others are for unique transcripts. For DNAme, the samples on the far right in shades of grey are males while the samples on the left in color are females. For the epigenetic predictor, separate low confidence categories were made for when transcripts have only 12-14 of the 20 models per sample predicted a certain XCI status. Start and stop locations are from hg38
Genes (834): ABCB7, ABCD1, ACE2, ACOT9, ACSL4, ACTRT1, ADGRG2, ADGRG4, AFF2, AGTR2, AIFM1, AKAP14, AKAP17A, AKAP4, ALAS2, ALG13, AMELX, AMER1, AMMECR1, AMOT, ANOS1, AP1S2, APEX2, APLN, APOO, APOOL, AR, ARAF, ARHGAP36, ARHGAP4, ARHGAP6, ARHGEF6, ARHGEF9, ARL13A, ARMCX1, ARMCX2, ARMCX3, ARMCX4, ARMCX5, ARMCX5-GPRASP2, ARMCX6, ARR3, ARSD, ARSF, ARSH, ARSL, ARX, ASB11, ASB12, ASB9, ASMT, ASMTL, ATG4A, ATP11C, ATP1B4, ATP2B3, ATP6AP1, ATP6AP2, ATP7A, ATRX, ATXN3L, AVPR2, AWAT1, AWAT2, BCAP31, BCLAF3, BCOR, BCORL1, BEND2, BEX1, BEX2, BEX3, BEX4, BEX5, BGN, BMP15, BMX, BRCC3, BRS3, BRWD3, BTK, C1GALT1C1, CA5B, CACNA1F, CAPN6, CASK, CBLL2, CCDC120, CCDC160, CCDC22, CCNB3, CCNQ, CD40LG, CD99, CD99L2, CDK16, CDKL5, CDX4, CENPI, CENPVL1, CENPVL2, CEP290, CETN2, CFAP47, CFP, CHIC1, CHM, CHRDL1, CHST7, CITED1, CLCN4, CLCN5, CLDN2, CLDN34, CLIC2, CLTRN, CMC4, CNGA2, CNKSR2, COL4A5, COL4A6, COX7B, CPXCR1, CRIPTO3, CRLF2, CSAG1, CSAG3, CSF2RA, CSTF2, CT45A1, CT45A10, CT45A2, CT45A3, CT45A5, CT45A6, CT45A7, CT45A8, CT45A9, CT47A1, CT47A10, CT47A11, CT47A12, CT47A2, CT47A3, CT47A4, CT47A5, CT47A6, CT47A7, CT47A8, CT47A9, CT47B1, CT55, CT83, CTAG1A, CTAG1B, CTAG2, CTPS2, CUL4B, CXCR3, CXorf38, CXorf49, CXorf49B, CXorf51A, CXorf51B, CXorf58, CXorf65, CXorf66, CYBB, CYLC1, CYSLTR1, DACH2, DCAF12L1, DCAF12L2, DCAF8L1, DCAF8L2, DCX, DDX3X, DDX53, DGAT2L6, DGKK, DHRSX, DIAPH2, DIPK2B, DKC1, DLG3, DMD, DMRTC1, DMRTC1B, DNAAF6, DNASE1L1, DOCK11, DRP2, DUSP21, DUSP9, DYNLT3, EBP, EDA, EDA2R, EFHC2, EFNB1, EGFL6, EIF1AX, EIF2S3, ELF4, ELK1, EMD, ENOX2, EOLA1, EOLA2, ERAS, ERCC6L, ESX1, ETDA, ETDB, EZHIP, F8, F8A1, F8A2, F8A3, F9, FAAH2, FAM120C, FAM133A, FAM156A, FAM156B, FAM199X, FAM236A, FAM236B, FAM236C, FAM236D, FAM3A, FAM47A, FAM47B, FAM47C, FAM50A, FAM9A, FAM9B, FAM9C, FANCB, FATE1, FGD1, FGF13, FGF16, FHL1, FLNA, FMR1, FMR1NB, FOXO4, FOXP3, FOXR2, FRMD7, FRMPD3, FRMPD4, FTHL17, FTSJ1, FUNDC1, FUNDC2, G6PD, GAB3, GABRA3, GABRE, GABRQ, GAGE1, GAGE10, GAGE12B, GAGE12C, GAGE12D, GAGE12E, GAGE12F, GAGE12G, GAGE12H, GAGE12I, GAGE12J, GAGE13, GAGE2A, GAGE2B, GAGE2C, GAGE2D, GAGE2E, GAGE4, GAGE5, GAGE6, GAGE7, GAGE8, GATA1, GCNA, GDI1, GDPD2, GEMIN8, GJB1, GK, GLA, GLOD5, GLRA2, GLUD2, GNL3L, GPC3, GPC4, GPKOW, GPM6B, GPR101, GPR119, GPR143, GPR173, GPR174, GPR34, GPR50, GPR82, GPRASP1, GPRASP2, GPRASP3, GRIA3, GRIPAP1, GRPR, GSPT2, GTPBP6, GUCY2F, GYG2, H2AB1, H2AB2, H2AB3, H2AP, H2BW1, H2BW2, HAUS7, HCCS, HCFC1, HDAC6, HDAC8, HDX, HEPH, HMGB3, HMGN5, HNRNPH2, HPRT1, HS6ST2, HSD17B10, HSFX1, HSFX2, HSFX3, HSFX4, HTATSF1, HTR2C, HUWE1, IDH3G, IDS, IGBP1, IGSF1, IKBKG, IL13RA1, IL13RA2, IL1RAPL1, IL1RAPL2, IL2RG, IL3RA, IL9R, INTS6L, IQSEC2, IRAK1, IRS4, ITGB1BP2, ITIH6, ITM2A, JADE3, KANTR, KCND1, KCNE5, KDM5C, KDM6A, KIAA1210, KIF4A, KLF8, KLHL13, KLHL15, KLHL34, KLHL4, KRABD4, L1CAM, LAGE3, LAMP2, LANCL3, LAS1L, LDOC1, LHFPL1, LOC100533997, LONRF3, LPAR4, LRCH2, LUZP4, MAGEA1, MAGEA10, MAGEA11, MAGEA12, MAGEA2, MAGEA2B, MAGEA3, MAGEA4, MAGEA6, MAGEA8, MAGEA9, MAGEA9B, MAGEB1, MAGEB10, MAGEB16, MAGEB17, MAGEB18, MAGEB2, MAGEB3, MAGEB4, MAGEB5, MAGEB6, MAGEC1, MAGEC2, MAGEC3, MAGED1, MAGED2, MAGED4, MAGED4B, MAGEE1, MAGEE2, MAGEH1, MAGIX, MAGT1, MAMLD1, MAOA, MAOB, MAP3K15, MAP7D2, MAP7D3, MBNL3, MBTPS2, MCF2, MCTS1, MECP2, MED12, MED14, MID1, MID1IP1, MID2, MMGT1, MORC4, MORF4L2, MOSPD1, MOSPD2, MPC1L, MPP1, MSL3, MSN, MTCP1, MTM1, MTMR1, MTMR8, MXRA5, NAA10, NALF2, NAP1L2, NAP1L3, NBDY, NCBP2L, NDP, NDUFA1, NDUFB11, NEXMIF, NHS, NHSL2, NKAP, NKRF, NLGN3, NLGN4X, NLRP2B, NONO, NOX1, NR0B1, NRK, NSDHL, NUDT10, NUDT11, NUP62CL, NXF2, NXF2B, NXF3, NXT2, NYX, OCRL, OFD1, OGT, OPHN1, OPN1LW, OPN1MW, OPN1MW2, OPN1MW3, OR13H1, OTC, OTUD5, OTUD6A, P2RY10, P2RY4, P2RY8, PABIR2, PABIR3, PABPC1L2A, PABPC1L2B, PABPC5, PAGE1, PAGE2, PAGE2B, PAGE3, PAGE4, PAGE5, PAK3, PASD1, PBDC1, PCDH11X, PCDH19, PCSK1N, PCYT1B, PDHA1, PDK3, PDZD11, PDZD4, PFKFB1, PGAM4, PGK1, PGRMC1, PHEX, PHF6, PHF8, PHKA1, PHKA2, PIGA, PIM2, PIN4, PIR, PJA1, PLAC1, PLCXD1, PLP1, PLP2, PLS3, PLXNA3, PLXNB3, PNCK, PNMA3, PNMA5, PNMA6A, PNMA6E, PNPLA4, POF1B, POLA1, PORCN, POU3F4, PPEF1, PPP1R2C, PPP1R3F, PPP2R3B, PPP4R3C, PQBP1, PRAF2, PRDX4, PRICKLE3, PRKX, PRPS1, PRPS2, PRR32, PRRG1, PRRG3, PSMD10, PTCHD1, PUDP, PWWP3B, RAB33A, RAB39B, RAB40A, RAB40AL, RAB41, RAB9A, RAB9B, RADX, RAI2, RAP2C, RBBP7, RBM10, RBM3, RBM41, RBMX, RBMX2, RBMXL3, RENBP, REPS2, RGN, RHOXF1, RHOXF2, RHOXF2B, RIBC1, RIPPLY1, RLIM, RNF113A, RNF128, RP2, RPA4, RPGR, RPL10, RPL36A, RPL36A-HNRNPH2, RPL39, RPS4X, RPS6KA3, RPS6KA6, RRAGB, RS1, RTL3, RTL4, RTL5, RTL8A, RTL8B, RTL8C, RTL9, S100G, SAGE1, SASH3, SAT1, SATL1, SCML1, SCML2, SERPINA7, SERTM2, SH2D1A, SH3BGRL, SH3KBP1, SHOX, SHROOM2, SHROOM4, SLC10A3, SLC16A2, SLC25A14, SLC25A43, SLC25A5, SLC25A53, SLC25A6, SLC35A2, SLC38A5, SLC6A14, SLC6A8, SLC7A3, SLC9A6, SLC9A7, SLITRK2, SLITRK4, SMARCA1, SMC1A, SMIM10, SMIM10L2A, SMIM10L2B, SMIM9, SMPX, SMS, SNX12, SOWAHD, SOX3, SPACA5, SPACA5B, SPANXA1, SPANXA2, SPANXB1, SPANXC, SPANXD, SPANXN1, SPANXN2, SPANXN3, SPANXN4, SPANXN5, SPIN2A, SPIN2B, SPIN3, SPIN4, SPRY3, SRPK3, SRPX, SRPX2, SSR4, SSX1, SSX2, SSX2B, SSX3, SSX4, SSX4B, SSX5, SSX7, STAG2, STARD8, STEEP1, STK26, STS, SUPT20HL1, SUPT20HL2, SUV39H1, SYAP1, SYN1, SYP, SYTL4, SYTL5, TAB3, TAF1, TAF7L, TAF9B, TASL, TBC1D25, TBC1D8B, TBL1X, TBX22, TCEAL1, TCEAL2, TCEAL3, TCEAL4, TCEAL5, TCEAL6, TCEAL7, TCEAL8, TCEAL9, TCEANC, TCP11X2, TENM1, TENT5D, TEX11, TEX13A, TEX13B, TEX13C, TEX28, TFDP3, TFE3, TGIF2LX, THOC2, TIMM17B, TIMM8A, TIMP1, TKTL1, TLR7, TLR8, TMEM164, TMEM185A, TMEM187, TMEM255A, TMEM31, TMEM35A, TMEM47, TMLHE, TMSB15A, TMSB15B, TMSB4X, TNMD, TRAPPC2, TREX2, TRMT2B, TRO, TRPC5, TRPC5OS, TSC22D3, TSPAN6, TSPAN7, TSPYL2, TSR2, TXLNG, UBA1, UBE2A, UBE2NL, UBL4A, UBQLN2, UPF3B, UPRT, USP11, USP26, USP27X, USP51, USP9X, UTP14A, UXT, VAMP7, VBP1, VCF2, VCX, VCX2, VCX3A, VCX3B, VEGFD, VGLL1, VMA21, VSIG1, VSIG4, WAS, WDR13, WDR44, WDR45, WNK3, WWC3, XAGE1B, XAGE2, XAGE3, XAGE5, XG, XIAP, XK, XKRX, XPNPEP2, YIPF6, YY2, ZBED1, ZBTB33, ZC3H12B, ZC4H2, ZCCHC12, ZCCHC13, ZCCHC18, ZDHHC15, ZDHHC9, ZFP92, ZFX, ZIC3, ZMAT1, ZMYM3, ZNF157, ZNF182, ZNF185, ZNF275, ZNF280C, ZNF41, ZNF449, ZNF630, ZNF674, ZNF711, ZNF75D, ZNF81, ZRSR2, ZXDA, ZXDB

Column: 13072_2021_404_MOESM4_ESM.xlsx-XiXa-gene
Genes (400): ABCB7, ABCD1, ACOT9, ACSL4, AFF2, AIFM1, AKAP17A, ALG13, AMER1, AMMECR1, AMOT, ANOS1, AP1S2, APEX2, APLN, APOO, APOOL, AR, ARAF, ARHGAP36, ARHGAP4, ARHGEF6, ARHGEF9, ARMCX1, ARMCX2, ARMCX3, ARMCX4, ARMCX5, ARMCX6, ARSD, ARSF, ARSL, ARX, ASMTL, ATP11C, ATP2B3, ATP6AP1, ATP6AP2, ATP7A, ATRX, AVPR2, BCOR, BCORL1, BEX1, BEX2, BEX4, BGN, BRCC3, BRWD3, BTK, C1GALT1C1, CA5B, CASK, CCDC120, CCDC22, CD99, CD99L2, CDK16, CFP, CHIC1, CHM, CHRDL1, CHST7, CITED1, CLCN4, CMC4, CNKSR2, COL4A5, COL4A6, CSF2RA, CTPS2, CXorf38, CXorf65, CYSLTR1, DACH2, DCX, DDX3X, DGKK, DHRSX, DIAPH2, DIPK2B, DKC1, DLG3, DMD, DNASE1L1, DOCK11, DUSP9, DYNLT3, EBP, EDA, EDA2R, EFNB1, EIF1AX, EIF2S3, ELF4, ELK1, EMD, EOLA1, F8, FAM120C, FAM199X, FAM3A, FAM50A, FGD1, FGF13, FHL1, FLNA, FMR1, FRMPD4, FTSJ1, FUNDC1, FUNDC2, G6PD, GAB3, GABRE, GDI1, GK, GLA, GLRA2, GLUD2, GNL3L, GPC4, GPM6B, GPR173, GPR174, GPR34, GPRASP1, GPRASP2, GRIA3, GRIPAP1, GTPBP6, GYG2, HAUS7, HCCS, HCFC1, HDAC6, HDAC8, HDX, HMGB3, HMGN5, HS6ST2, HTATSF1, HUWE1, IDS, IGBP1, IGSF1, IL13RA1, IL3RA, IL9R, INTS6L, IQSEC2, IRAK1, ITM2A, JADE3, KCND1, KDM5C, KDM6A, KIF4A, KLHL15, KLHL4, KRABD4, L1CAM, LAGE3, LAMP2, LAS1L, LDOC1, LHFPL1, LONRF3, MAGED1, MAGED2, MAGEE1, MAGEH1, MAGIX, MAGT1, MAMLD1, MAOA, MAOB, MAP7D2, MAP7D3, MBNL3, MBTPS2, MCF2, MCTS1, MECP2, MED12, MED14, MID1IP1, MID2, MMGT1, MORC4, MORF4L2, MOSPD1, MOSPD2, MPP1, MSL3, MTMR1, MXRA5, NAA10, NALF2, NAP1L3, NDUFA1, NDUFB11, NHS, NLGN3, NLGN4X, NONO, NSDHL, NUDT10, NUDT11, NUP62CL, NXT2, OCRL, OFD1, OGT, OPHN1, OTUD5, P2RY10, P2RY8, PABIR2, PABIR3, PABPC1L2A, PABPC5, PCDH11X, PCDH19, PCSK1N, PCYT1B, PDHA1, PDK3, PDZD4, PGK1, PGRMC1, PHEX, PHF6, PHF8, PHKA1, PIGA, PIM2, PIN4, PIR, PJA1, PLCXD1, PLP1, PLS3, PLXNA3, PLXNB3, PNMA3, PNMA6A, PNPLA4, POLA1, PORCN, PPP2R3B, PRAF2, PRICKLE3, PRKX, PRPS1, PRPS2, PRRG1, PTCHD1, PUDP, PWWP3B, RAB39B, RAB40A, RAB9B, RADX, RAP2C, RBBP7, RBM10, RBM3, RBM41, RBMX, REPS2, RGN, RIBC1, RLIM, RNF113A, RP2, RPGR, RPL10, RPL36A, RPL39, RPS4X, RPS6KA3, RPS6KA6, RRAGB, RTL5, RTL8A, RTL8B, SASH3, SCML1, SERTM2, SH2D1A, SH3BGRL, SH3KBP1, SHROOM2, SHROOM4, SLC10A3, SLC16A2, SLC25A14, SLC25A43, SLC25A5, SLC25A53, SLC25A6, SLC35A2, SLC38A5, SLC6A8, SLC9A6, SLC9A7, SLITRK2, SMC1A, SMIM10, SMS, SNX12, SOWAHD, SPIN4, SPRY3, SRPX, SRPX2, STAG2, STARD8, STEEP1, STK26, STS, SUV39H1, SYAP1, SYN1, SYTL4, TAB3, TAF1, TAF9B, TASL, TBC1D25, TBL1X, TCEAL2, TCEAL3, TCEAL4, TCEANC, TENM1, TFE3, THOC2, TIMM17B, TIMM8A, TIMP1, TKTL1, TLR7, TMEM164, TMEM185A, TMEM187, TMEM35A, TMEM47, TMSB4X, TRAPPC2, TRMT2B, TRO, TSC22D3, TSPAN6, TSPYL2, TXLNG, UBA1, UBL4A, UPRT, USP11, USP51, USP9X, UTP14A, VAMP7, VBP1, VCF2, VMA21, VSIG4, WASHC1, WDR13, WDR44, WNK3, WWC3, XIAP, XK, YIPF6, YY2, ZBED1, ZBTB33, ZC4H2, ZDHHC15, ZDHHC9, ZFX, ZMAT1, ZMYM3, ZNF182, ZNF185, ZNF275, ZNF280C, ZNF41, ZNF449, ZNF630, ZNF674, ZNF711, ZNF75D, ZNF81, ZRSR2, ZXDA, ZXDB

Column: 13072_2021_404_MOESM4_ESM.xlsx-TCGA-Gene
Genes (781): ABCB7, ABCD1, ACE2, ACOT9, ACSL4, ACTRT1, ADGRG2, ADGRG4, AFF2, AGTR2, AIFM1, AKAP14, AKAP17A, AKAP4, ALAS2, ALG13, AMELX, AMER1, AMMECR1, AMOT, ANOS1, AP1S2, APEX2, APLN, APOO, APOOL, AR, ARAF, ARHGAP36, ARHGAP4, ARHGAP6, ARHGEF6, ARHGEF9, ARL13A, ARMCX1, ARMCX2, ARMCX3, ARMCX4, ARMCX5, ARMCX5-GPRASP2, ARMCX6, ARR3, ARSD, ARSF, ARSH, ARSL, ARX, ASB11, ASB12, ASB9, ASMT, ASMTL, ATG4A, ATP11C, ATP1B4, ATP2B3, ATP6AP1, ATP6AP2, ATP7A, ATRX, ATXN3L, AVPR2, AWAT1, AWAT2, BCAP31, BCLAF3, BCOR, BCORL1, BEND2, BEX1, BEX2, BEX3, BEX4, BEX5, BGN, BMP15, BMX, BRCC3, BRS3, BRWD3, BTK, C1GALT1C1, CA5B, CACNA1F, CAPN6, CASK, CBLL2, CCDC120, CCDC160, CCDC22, CCNB3, CCNQ, CD40LG, CD99, CD99L2, CDK16, CDKL5, CDX4, CENPI, CENPVL1, CETN2, CFAP47, CFP, CHIC1, CHM, CHRDL1, CHST7, CITED1, CLCN4, CLCN5, CLDN2, CLIC2, CLTRN, CMC4, CNGA2, CNKSR2, COL4A5, COL4A6, COX7B, CPXCR1, CRIPTO3, CRLF2, CSAG1, CSAG2, CSAG3, CSF2RA, CSTF2, CT45A1, CT45A2, CT45A3, CT45A5, CT45A6, CT47A1, CT47A11, CT47A6, CT47A7, CT47B1, CT55, CT83, CTAG1A, CTAG2, CTPS2, CUL4B, CXCR3, CXorf38, CXorf49, CXorf51B, CXorf58, CXorf65, CXorf66, CYBB, CYLC1, CYSLTR1, DACH2, DCAF12L1, DCAF12L2, DCAF8L1, DCAF8L2, DCX, DDX3X, DDX53, DENND10, DGAT2L6, DGKK, DHRSX, DIAPH2, DIPK2B, DKC1, DLG3, DMD, DMRTC1, DMRTC1B, DNAAF6, DNASE1L1, DOCK11, DRP2, DUSP21, DUSP9, DYNLT3, EBP, EDA, EDA2R, EFHC2, EFNB1, EGFL6, EIF1AX, EIF2S3, ELF4, ELK1, EMD, ENOX2, EOLA1, EOLA2, ERAS, ERCC6L, ESX1, F8, F8A3, F9, FAAH2, FAM120C, FAM133A, FAM156A, FAM156B, FAM199X, FAM3A, FAM47A, FAM47B, FAM47C, FAM50A, FAM9A, FAM9B, FAM9C, FANCB, FATE1, FGD1, FGF13, FGF16, FHL1, FLNA, FMR1, FMR1NB, FOXO4, FOXP3, FOXR2, FRMD7, FRMPD4, FTHL17, FTSJ1, FUNDC1, FUNDC2, G6PD, GAB3, GABRA3, GABRE, GABRQ, GAGE1, GAGE10, GAGE12B, GAGE12D, GAGE12E, GAGE12F, GAGE12I, GAGE12J, GAGE13, GAGE2A, GAGE2B, GAGE2C, GAGE2D, GAGE2E, GAGE4, GAGE7, GAGE8, GATA1, GCNA, GDI1, GDPD2, GEMIN8, GJB1, GK, GLA, GLOD5, GLRA2, GLUD2, GNL3L, GPC3, GPC4, GPKOW, GPM6B, GPR101, GPR119, GPR143, GPR173, GPR174, GPR34, GPR50, GPR82, GPRASP1, GPRASP2, GPRASP3, GRIA3, GRIPAP1, GRPR, GSPT2, GTPBP6, GUCY2F, GYG2, H2AB2, H2AB3, H2AP, H2BW1, H2BW2, HAUS7, HCCS, HCFC1, HDAC6, HDAC8, HDX, HEPH, HMGB3, HMGN5, HNRNPH2, HPRT1, HS6ST2, HSD17B10, HSFX1, HSFX2, HTATSF1, HTR2C, HUWE1, IDH3G, IDS, IGBP1, IGSF1, IKBKG, IL13RA1, IL13RA2, IL1RAPL1, IL1RAPL2, IL2RG, IL3RA, IL9R, INTS6L, IQSEC2, IRAK1, IRS4, ITGB1BP2, ITIH6, ITM2A, JADE3, KCND1, KCNE5, KDM5C, KDM6A, KIAA1210, KIF4A, KLF8, KLHL13, KLHL15, KLHL34, KLHL4, KRABD4, L1CAM, LAGE3, LAMP2, LANCL3, LAS1L, LDOC1, LHFPL1, LOC100533997, LONRF3, LPAR4, LRCH2, LUZP4, MAGEA1, MAGEA10, MAGEA11, MAGEA12, MAGEA2, MAGEA3, MAGEA4, MAGEA6, MAGEA8, MAGEA9, MAGEA9B, MAGEB1, MAGEB10, MAGEB16, MAGEB18, MAGEB2, MAGEB3, MAGEB4, MAGEB6, MAGEC1, MAGEC2, MAGEC3, MAGED1, MAGED2, MAGED4, MAGED4B, MAGEE1, MAGEE2, MAGEH1, MAGIX, MAGT1, MAMLD1, MAOA, MAOB, MAP3K15, MAP7D2, MAP7D3, MBNL3, MBTPS2, MCF2, MCTS1, MECP2, MED12, MED14, MID1, MID1IP1, MID2, MMGT1, MORC4, MORF4L2, MOSPD1, MOSPD2, MPP1, MSL3, MSN, MTCP1, MTM1, MTMR1, MTMR8, MXRA5, NAA10, NALF2, NAP1L2, NAP1L3, NDP, NDUFA1, NDUFB11, NEXMIF, NHS, NHSL2, NKAP, NKRF, NLGN3, NLGN4X, NONO, NOX1, NR0B1, NRK, NSDHL, NUDT10, NUDT11, NUP62CL, NXF2, NXF2B, NXF3, NXT2, NYX, OCRL, OFD1, OGT, OPHN1, OPN1LW, OPN1MW, OR13H1, OTC, OTUD5, OTUD6A, P2RY10, P2RY4, P2RY8, PABIR2, PABIR3, PABPC1L2A, PABPC1L2B, PABPC5, PAGE1, PAGE2, PAGE2B, PAGE3, PAGE4, PAGE5, PAK3, PASD1, PBDC1, PCDH11X, PCDH19, PCSK1N, PCYT1B, PDHA1, PDK3, PDZD11, PDZD4, PFKFB1, PGAM4, PGK1, PGRMC1, PHEX, PHF6, PHF8, PHKA1, PHKA2, PIGA, PIM2, PIN4, PIR, PJA1, PLAC1, PLCXD1, PLP1, PLP2, PLS3, PLXNA3, PLXNB3, PNCK, PNMA3, PNMA5, PNMA6A, PNPLA4, POF1B, POLA1, PORCN, POU3F4, PPEF1, PPP1R2C, PPP1R3F, PPP2R3B, PPP4R3C, PQBP1, PRAF2, PRDX4, PRICKLE3, PRKX, PRPS1, PRPS2, PRR32, PRRG1, PRRG3, PSMD10, PTCHD1, PUDP, PWWP3B, RAB33A, RAB39B, RAB40A, RAB40AL, RAB41, RAB9A, RAB9B, RADX, RAI2, RAP2C, RBBP7, RBM10, RBM3, RBM41, RBMX, RBMX2, RBMXL3, RENBP, REPS2, RGN, RHOXF1, RHOXF2, RHOXF2B, RIBC1, RIPPLY1, RLIM, RNF113A, RNF128, RP2, RPA4, RPGR, RPL10, RPL36A, RPL36A-HNRNPH2, RPL39, RPL9, RPS4X, RPS6KA3, RPS6KA6, RRAGB, RS1, RTL3, RTL4, RTL5, RTL8A, RTL8B, RTL8C, RTL9, S100G, SAGE1, SASH3, SAT1, SATL1, SCML1, SCML2, SERPINA7, SERTM2, SH2D1A, SH3BGRL, SH3KBP1, SHOX, SHROOM2, SHROOM4, SLC10A3, SLC16A2, SLC25A14, SLC25A43, SLC25A5, SLC25A53, SLC25A6, SLC35A2, SLC38A5, SLC6A14, SLC6A8, SLC7A3, SLC9A6, SLC9A7, SLITRK2, SLITRK4, SMARCA1, SMC1A, SMIM10, SMIM9, SMPX, SMS, SNX12, SOWAHD, SOX3, SPACA5, SPANXA1, SPANXB1, SPANXC, SPANXN1, SPANXN2, SPANXN3, SPANXN4, SPANXN5, SPIN2A, SPIN2B, SPIN3, SPIN4, SPRY3, SRPK3, SRPX, SRPX2, SSR4, SSX1, SSX2, SSX3, SSX4, SSX4B, SSX5, SSX7, STAG2, STARD8, STEEP1, STK26, STS, SUPT20HL2, SUV39H1, SYAP1, SYN1, SYP, SYTL4, SYTL5, TAB3, TAF1, TAF7L, TAF9B, TASL, TBC1D25, TBC1D8B, TBL1X, TBX22, TCEAL1, TCEAL2, TCEAL3, TCEAL4, TCEAL5, TCEAL6, TCEAL7, TCEAL8, TCEAL9, TCEANC, TENM1, TENT5D, TEX11, TEX13A, TEX13B, TEX28, TFDP3, TFE3, TGIF2LX, THOC2, TIMM17B, TIMM8A, TIMP1, TKTL1, TLR7, TLR8, TMEM164, TMEM185A, TMEM187, TMEM255A, TMEM31, TMEM35A, TMEM47, TMLHE, TMSB15A, TMSB15B, TMSB4X, TNMD, TRAPPC2, TREX2, TRMT2B, TRO, TRPC5, TSC22D3, TSPAN6, TSPAN7, TSPYL2, TSR2, TXLNG, UBA1, UBE2A, UBE2NL, UBL4A, UBQLN2, UPF3B, UPRT, USP11, USP26, USP27X, USP51, USP9X, UTP14A, UXT, VAMP7, VBP1, VCF2, VCX, VCX2, VCX3A, VCX3B, VEGFD, VGLL1, VMA21, VSIG1, VSIG4, WAS, WASHC1, WDR13, WDR44, WDR45, WNK3, WWC3, XAGE1B, XAGE2, XAGE3, XAGE5, XG, XIAP, XK, XKRX, XPNPEP2, YIPF6, YY2, ZBED1, ZBTB33, ZC3H12B, ZC4H2, ZCCHC12, ZCCHC13, ZCCHC18, ZDHHC15, ZDHHC9, ZFP92, ZFX, ZIC3, ZMAT1, ZMYM3, ZNF157, ZNF182, ZNF185, ZNF275, ZNF280C, ZNF41, ZNF449, ZNF630, ZNF674, ZNF711, ZNF75D, ZNF81, ZRSR2, ZXDA, ZXDB
